Gene lists read by software from the paper's tables and supplementary files (Rummagene). Names were converted to human gene symbols, whatever the organism studied; row order is not kept.

Genes (6): ATG5, DRAM1, MARCHF9, RNF126, STUB1, TRIM27
Column: 41467_2025_60887_MOESM1_ESM.pdf-26-Gene; 41467_2025_60887_MOESM1_ESM.pdf-26-Type

Paper: PMC12217320
